Paper: PMC3189221
Source: Rummagene, which extracts columns of genes from supplementary tables. Genes are given as human symbols even where the study used another organism, and not in the table's order.

Column: pone.0025832.s007.xls-17_miRNAs_and_111_target_genes-Gene; pone.0025832.s007.xls-Target_genes_regulated_degree-Gene_symbol
Caption: a list of 12 miRNAs and 111 target genes with negatively correlated expression profiles (**Table S5**)  12 miRNAs and their 111 target genes in the network. (XLS)  Click here for additional data file
Genes (111): ACSL1, ADM, AHCYL2, AK2, AKAP11, AKT3, ANKFY1, APPBP2, ARHGAP5, BACH2, BCL2, BCL7A, BMPR1A, BRWD1, CAMTA1, CBL, CCND2, CD163, CDC25B, CDC42SE2, CEP68, CNN3, COBLL1, CRKL, CSNK1G1, CTDSPL, CUL3, DLC1, DNAJB4, DYRK2, E2F5, ELL2, ETV1, F13A1, FOXO1, GATA3, GCC2, GCNT2, GPM6A, HNRNPDL, HOXD1, IDH3A, IRS2, JARID2, KCNMA1, KCNN4, KIF3B, KRIT1, LRRC59, MAP3K7, MARK1, MBNL1, MCL1, MID1, MMP14, MON2, MPC1, MYBL1, MYLK, NAMPT, NKX3-2, NLK, NTN4, OGT, PDCD4, PFN2, PMEPA1, PPP1R16B, PPP1R9A, PRDM1, PRKACB, PRKCA, PRKCD, PRRC2C, PSIP1, PSME3, PTAR1, PTPRE, PTPRK, RALGPS1, RBM25, RBM47, RHOBTB1, RIPOR2, SCAMP1, SCD, SLA, SLC25A22, SLC2A3, SLF2, SMAD1, SMAD4, SPI1, SRI, SRSF7, SYTL2, TBC1D20, TCF3, TGIF2, TIMP3, TMEM74B, TTC9, TULP4, TVP23B, UBE3C, UNG, UPF3A, ZBTB6, ZFX, ZMYND11, ZNF562
